Paper: PMC7973584
Source: Rummagene, which extracts columns of genes from supplementary tables. Genes are given as human symbols even where the study used another organism, and not in the table's order.

Column: 41598_2021_85708_MOESM9_ESM.xlsx-Sheet1-Target_Gene_Name
Caption: with identifying information and their AC50 values for rosiglitazone vs. troglitazone are available in **S7**  Supplementary Information 9
Genes (43): RORA AR CSF1 SELE NR3C1 THRA PLAT TIMP1 COL3A1 TCF7 CCL2 CXCL10 SERPINE1 ICAM1 EGFR TNF ESR1 TGFB1 NR1H4 CXCL9 FOXA2 TP53 CCL26 CD69 USF1 PPARA NR1I2 PLAU MMP1 CYP19A1 VCAM1 CXCL8 MMP9 SELP LDLR MTF1 HSF1 NR1H3 JUN CD40 THBD VDR PLAUR
